Gene lists read by software from the paper's tables and supplementary files (Rummagene). Names were converted to human gene symbols, whatever the organism studied; row order is not kept.

Genes (2000): A2M, AASS, ABCA1, ABCB1, ABCB7, ABCB8, ABCC1, ABCC5, ABCC6, ABCC8, ABCC9, ABCG1, ABCG2, ABCG5, ABCG8, ABHD11, ABL1, ABO, ABRAXAS2, ACACA, ACE, ACE2, ACHE, ACKR3, ACO2, ACP1, ACP3, ACSS2, ACTA2, ACTC1, ACTN2, ACVRL1, ACYP2, ADA, ADA2, ADAM10, ADAM11, ADAM17, ADAMTS1, ADAMTS13, ADAMTS20, ADAMTS3, ADAMTS7, ADAMTS8, ADAMTS9, ADAMTSL1, ADCY1, ADCY10, ADCYAP1, ADD1, ADH1C, ADIPOQ, ADIPOR2, ADK, ADM, ADM2, ADORA1, ADORA2A, ADORA2B, ADORA3, ADPRH, ADRA1A, ADRA1B, ADRA1D, ADRA2A, ADRA2B, ADRA2C, ADRB1, ADRB2, ADRB3, AGER, AGFG1, AGGF1, AGPAT1, AGRN, AGT, AGTR1, AGTR2, AHCY, AHNAK, AHR, AHSG, AHSP, AIF1, AIFM1, AIMP1, AIP, AK1, AKAP1, AKIP1, AKR1B1, AKT1, AKT2, ALB, ALDH2, ALDH9A1, ALDOA, ALOX12, ALOX12B, ALOX15, ALOX5, ALOX5AP, ALPP, AMBP, AMPD1, AMPD2, AMPD3, ANG, ANGPT1, ANGPT2, ANGPTL2, ANGPTL3, ANGPTL4, ANK1, ANK2, ANK3, ANKRD1, ANKRD20A1, ANKS1A, ANO1, ANXA1, ANXA2, ANXA4, ANXA5, ANXA6, AOC1, AOC3, AOX1, AP3B1, APAF1, APC, APELA, APEX1, APLN, APLNR, APOA1, APOA2, APOA4, APOA5, APOB, APOC1, APOC3, APOE, APOH, APOL1, APOL4, APOM, APOO, APP, APRT, AQP1, AQP10, AQP4, AQP7, AQP8, AR, AREG, ARF1, ARG1, ARHGAP1, ARNT, ARNT2, ART3, ASIC3, ASXL1, ATF2, ATF3, ATF4, ATF6, ATG5, ATM, ATP12A, ATP1A1, ATP1A2, ATP1B1, ATP2A1, ATP2A2, ATP2B1, ATP2B4, ATP5F1A, ATP5F1B, ATP5F1E, ATP5IF1, ATR, AVP, AVPR1A, AVPR2, AXL, B2M, BACE1, BAD, BAG1, BAK1, BAX, BAZ1B, BBC3, BBOX1, BBS2, BCHE, BCKDHB, BCL2, BCL2A1, BCL2L1, BCL2L15, BCL7B, BCR, BDKRB1, BDKRB2, BDNF, BECN1, BEST1, BGLAP, BGN, BID, BIN1, BIRC2, BIRC3, BIRC5, BLVRB, BLZF1, BMP2, BMP4, BMP6, BMP7, BMPR1A, BMPR2, BNIP3, BPI, BRAF, BRCA1, BRCA2, BRD4, BRINP3, BSG, BSND, BTK, BUD23, BYSL, C1QA, C1R, C1S, C3, C3AR1, C4A, C4B, C4BPA, C5, C5AR1, CA1, CA2, CA3, CA9, CABIN1, CACNA1B, CACNA1C, CACNA1D, CACNA1G, CACNA1H, CACNA1I, CACNA1S, CACNA2D1, CACNB1, CACNB2, CACNB4, CADPS, CALB2, CALCA, CALCRL, CALM1, CALM2, CALR, CAMK2G, CAMP, CANT1, CANX, CAPN1, CAPN2, CARD16, CARD8, CASP1, CASP2, CASP3, CASP7, CASP8, CASP8AP2, CASP9, CASQ2, CASR, CAST, CAT, CAV1, CAV2, CAV3, CBL, CBS, CCDC180, CCK, CCL11, CCL17, CCL18, CCL2, CCL20, CCL21, CCL22, CCL26, CCL3, CCL4, CCL5, CCL7, CCN1, CCN2, CCNA2, CCND1, CCNH, CCR1, CCR2, CCR3, CCR5, CCR6, CCR7, CCT7, CD14, CD163, CD177, CD226, CD274, CD34, CD36, CD4, CD40, CD40LG, CD44, CD46, CD55, CD58, CD59, CD63, CD69, CD79A, CD80, CDC42, CDH13, CDH2, CDH5, CDIPT, CDK1, CDK2, CDK5R1, CDK5RAP3, CDK9, CDKN1A, CDKN1B, CDKN1C, CDKN2A, CDKN2B, CDKN3, CDON, CEBPA, CEBPB, CELSR1, CEP19, CES1, CETP, CFH, CFLAR, CFP, CGAS, CHADL, CHAT, CHGA, CHI3L1, CHIT1, CHKA, CHKB, CHRM1, CHRM2, CHRM3, CHRNA3, CHRNA5, CHRNA7, CHRNB4, CHUK, CIB1, CIITA, CITED2, CKB, CKM, CKMT2, CLCN1, CLCN2, CLCN3, CLDN3, CLDN4, CLDN5, CLEC16A, CLEC3B, CLEC4A, CLIC2, CLIP2, CLOCK, CLU, CMA1, CMKLR1, CNNM2, CNR1, CNR2, COG2, COL14A1, COL15A1, COL18A1, COL1A1, COL1A2, COL20A1, COL2A1, COL3A1, COL4A1, COL4A2, COL5A1, COL6A1, COL6A2, COL6A3, COL6A5, COL7A1, COMT, CORIN, COX4I1, COX5A, CP, CPB2, CPOX, CPQ, CPS1, CPT1A, CPT1B, CPT2, CR1, CRAT, CREB1, CREB3, CREBBP, CREM, CRH, CRHR1, CRHR2, CRK, CRP, CRYAB, CRYM, CS, CSF1, CSF2, CSF3, CSF3R, CSK, CSN2, CSNK2B, CSRP3, CST3, CTF1, CTH, CTLA4, CTNNA1, CTNNB1, CTNND1, CTRL, CTSB, CTSD, CTSG, CTSL, CTTN, CUL2, CX3CL1, CX3CR1, CXADR, CXCL1, CXCL10, CXCL12, CXCL16, CXCL2, CXCL8, CXCL9, CXCR1, CXCR2, CXCR3, CXCR4, CYB5R3, CYBA, CYBB, CYBRD1, CYC1, CYCS, CYP11B2, CYP17A1, CYP19A1, CYP1A1, CYP1B1, CYP24A1, CYP27A1, CYP2B6, CYP2C19, CYP2C8, CYP2C9, CYP2D6, CYP2E1, CYP2J2, CYP2R1, CYP3A4, CYP3A5, CYP4A11, CYP4F2, CYP7A1, CYSLTR1, CYSLTR2, DAPK1, DBH, DBI, DCC, DCN, DDAH1, DDAH2, DDC, DDIT3, DDT, DEFA1, DES, DFFA, DFFB, DGKB, DGKQ, DHX9, DIABLO, DIAPH1, DIO2, DIO3, DIPK2A, DKK1, DKK2, DLD, DLL1, DMBT1, DMD, DMXL2, DNAH8, DNAJC30, DNASE1, DNM1L, DNM2, DNMT3A, DPAGT1, DPM1, DPP4, DPT, DRD1, DRD2, DRP2, DSP, DUSP1, DUSP19, DUSP2, DUSP6, DYNC2H1, DYNLT1, E2F1, E2F3, ECE1, EDN1, EDN2, EDN3, EDNRA, EDNRB, EEF1A1, EEF2, EEF2K, EFNB2, EFS, EGF, EGFR, EGLN1, EGLN2, EGLN3, EGR1, EIF2AK2, EIF2AK3, EIF2S1, EIF4A2, EIF4E, EIF4EBP1, EIF4H, ELANE, ELAVL1, ELK1, ELN, EMC10, EMILIN3, ENDOG, ENG, ENHO, ENO1, ENO2, ENO3, ENPP1, ENTPD1, EP300, EPAS1, EPCAM, EPHA3, EPHB2, EPHB4, EPHX1, EPHX2, EPO, EPOR, EPRS1, EPX, ERAP1, ERAP2, ERBB2, ERBB4, ERCC4, ERCC6L, ERN1, ESR1, ESR2, ESRRA, ESRRB, ESRRG, ETS1, ETV2, EZH2, F10, F11, F11R, F12, F13A1, F13B, F2, F2R, F2RL1, F2RL2, F2RL3, F3, F5, F7, F8, F9, FABP1, FABP12, FABP2, FABP3, FABP4, FABP7, FADS1, FADS2, FAIM2, FAP, FAS, FASLG, FASN, FASTKD2, FBLN2, FBN1, FBXO32, FBXO7, FCAR, FCGR2A, FCGR3A, FCGR3B, FCN1, FCN2, FCN3, FCRLB, FGA, FGB, FGD1, FGF1, FGF10, FGF13, FGF14, FGF19, FGF2, FGF23, FGF4, FGF5, FGF7, FGF9, FGFR1, FGFR2, FGFR4, FGG, FHL1, FHL2, FHOD3, FKBP1A, FKBP1B, FKBP4, FKBP6, FLNA, FLNC, FLT1, FLT4, FMR1, FN1, FNDC5, FOS, FOSL1, FOXE3, FOXO1, FOXO3, FOXP2, FPR2, FRAS1, FREM3, FRZB, FST, FSTL1, FSTL4, FTH1, FUNDC1, FXYD1, FYN, FZD4, FZD9, G6PC1, G6PD, GAA, GAB1, GAD1, GAL, GALNT17, GAMT, GAP43, GAPDH, GAS6, GATA1, GATA2, GATA3, GATA4, GATM, GC, GCG, GCH1, GCKR, GCLC, GCLM, GDF15, GDF2, GFAP, GFRA1, GGCX, GGT1, GH1, GHR, GHRH, GHRL, GHSR, GIMAP2, GIMAP4, GIP, GIPR, GJA1, GJA4, GJA5, GJC1, GLA, GLCE, GLI3, GLP1R, GLRX, GLRX2, GLS, GLUD1, GLUL, GNA11, GNAI1, GNAQ, GNB3, GNE, GNRH1, GORASP1, GOT1, GOT2, GP1BA, GP6, GPER1, GPNMB, GPR17, GPT, GPX1, GPX3, GREM1, GRIA1, GRK2, GRK3, GRK5, GRM8, GRP, GSK3B, GSN, GSR, GSS, GSTA2, GSTA4, GSTM1, GSTP1, GSTT1, GTF2I, GTF2IRD1, GTF2IRD2, GTF2IRD2B, GTPBP3, GUCY1A1, GUSB, GZMB, H2AX, HABP2, HADHA, HADHB, HAMP, HAVCR1, HBA1, HBA2, HBB, HBEGF, HBG2, HCN2, HDAC1, HDAC4, HDAC6, HDAC9, HEATR5B, HERPUD1, HEXIM1, HFE, HGF, HIF1A, HIF1AN, HIF3A, HIGD1A, HIGD1B, HIGD2A, HILPDA, HIPK2, HK2, HLA-A, HLA-B, HLA-C, HLA-DPA1, HLA-DPB1, HLA-DQB1, HLA-DRB1, HLA-G, HMCN1, HMGA2, HMGB1, HMGB2, HMGCR, HMOX1, HMOX2, HNF1A, HNF4A, HNRNPK, HOXA5, HP, HPR, HPRT1, HPS1, HPSE, HRG, HRH1, HRH2, HRH3, HSD11B1, HSD11B2, HSD17B10, HSF1, HSP90AA1, HSP90AB1, HSP90B1, HSPA12B, HSPA14, HSPA1A, HSPA1B, HSPA1L, HSPA4, HSPA5, HSPA8, HSPA9, HSPB1, HSPB2, HSPB6, HSPB8, HSPD1, HSPE1, HSPG2, HTR1A, HTR1B, HTR1D, HTR2A, HTR2B, HTR2C, HTR3A, HTR4, HTRA2, HYOU1, IAPP, ICAM1, ICAM2, ICAM4, ICOSLG, IDH1, IDH2, IDH3A, IDO1, IDUA, IFIH1, IFIT3, IFNA1, IFNA2, IFNB1, IFNG, IFNGR1, IFNGR2, IGF1, IGF1R, IGF2, IGF2R, IGFBP1, IGFBP3, IGFBP5, IGFBP7, IKBKB, IKBKG, IL10, IL10RA, IL11, IL12A, IL12B, IL12RB2, IL13, IL15, IL16, IL17A, IL17RA, IL18, IL18BP, IL18R1, IL18RAP, IL1A, IL1B, IL1R1, IL1RAPL2, IL1RN, IL2, IL21, IL21R, IL22, IL23R, IL27, IL2RA, IL2RB, IL3, IL32, IL33, IL33R, IL36RN, IL37, IL38, IL4, IL4R, IL5, IL6, IL6R, IL6ST, IL7, IL7R, IL9, ILK, IMMT, IMPA1, INA, INHBA, INO80, INS, INSR, IRAK1, IRF1, IRF5, IRF9, IRS1, IRS2, ITCH, ITGA1, ITGA2, ITGA2B, ITGA3, ITGA4, ITGA5, ITGA6, ITGA7, ITGAE, ITGAL, ITGAM, ITGAV, ITGB1, ITGB1BP2, ITGB2, ITGB3, ITIH4, ITLN1, ITPR1, ITPR3, JAK1, JAK2, JAK3, JMJD1C, JMJD6, JPH2, JRKL, JUN, JUNB, JUND, JUP, KALRN, KANTR, KCNA1, KCNA2, KCNA5, KCNE1, KCNE2, KCNH2, KCNIP2, KCNJ11, KCNJ5, KCNJ8, KCNK2, KCNMA1, KCNMB1, KCNN3, KCNN4, KCNQ1, KDR, KEAP1, KIDINS220, KIF6, KIR3DL1, KIT, KITLG, KL, KLF4, KLF6, KLK1, KLK3, KLKB1, KLRB1, KLRC4, KMO, KMT2A, KNG1, KRIT1, KRT14, KRT18, KRT5, KRT7, KRT74, KRT8, LAMA1, LAMA2, LAMA4, LAMB1, LAMB2, LAMC1, LAMP1, LAP3, LAT2, LBP, LBR, LCAT, LCK, LCN1, LCN2, LDHA, LDLR, LDLRAP1, LEP, LEPR, LGALS1, LGALS14, LGALS2, LGALS3, LGALS4, LIF, LIFR, LILRB3, LIMK1, LIPC, LLGL2, LMNA, LMNB2, LONP1, LOX, LPA, LPAR1, LPAR3, LPL, LPXN, LRG1, LRP1, LRP2, LRP5, LRP6, LRP8, LTA, LTA4H, LTB, LTB4R, LTB4R2, LTC4S, LTF, LUM, LY6G5B, LYN, LYVE1, M6PR, MANF, MAOA, MAOB, MAP1B, MAP2K1, MAP2K4, MAP2K6, MAP3K1, MAP3K11, MAP3K12, MAP3K14, MAP3K5, MAP3K7, MAPK1, MAPK10, MAPK11, MAPK14, MAPK3, MAPK7, MAPK8, MAPK9, MAPKAPK2, MAPKAPK3, MAPT, MAS1, MASP1, MASP2, MAT2A, MATN2, MB, MBL2, MBP, MC4R, MCAM, MCM10, MCM6, MCU, MDH2, MDK, MDM2, MEF2A, MEF2C, MEF2D, MEFV, MERTK, MET, METTL27, MFAP5, MFGE8, MGAM, MGARP, MGP, MICA, MICB, MIF, MKI67, MLC1, MLF1, MLN, MLST8, MLX, MLXIPL, MLYCD, MME, MMP1, MMP10, MMP12, MMP13, MMP14, MMP2, MMP20, MMP3, MMP7, MMP8, MMP9, MMRN1, MMUT, MPL, MPO, MPZ, MRAP, MRAS, MRE11, MS4A1, MS4A2, MSR1, MSRA, MSRB1, MST1, MSTN, MSX2, MT-ATP6, MT-CO1, MT-CO2, MT-CO3, MT-CYB, MT-ND1, MT-ND4, MT-ND5, MT-ND6, MTAP, MTERF1, MTF1, MTHFD1, MTHFR, MTOR, MTPN, MTR, MTRR, MTTP, MUC1, MUC16, MUC5AC, MYB, MYBPC3, MYC, MYD88, MYDGF, MYH10, MYH11, MYH15, MYH6, MYH7, MYL1, MYL2, MYL3, MYL4, MYLK, MYLK2, MYOCD, MYOM3, MZF1, NAGLU, NAMPT, NAXE, NCAM1, NCF1, NCK1, NDRG1, NDRG4, NDUFA13, NDUFAF2, NDUFB2, NDUFS4, NEBL, NEFH, NEK8, NES, NEU1, NF2, NFAT5, NFATC4, NFE2, NFE2L2, NFKB1, NFKBIA, NGF, NHERF2, NID1, NID2, NIF3L1, NINJ2, NISCH, NKX2-5, NLRP3, NLRP6, NLRX1, NME2, NMT1, NNMT, NOD1, NOD2, NOL3, NONO, NOS1, NOS2, NOS3, NOTCH1, NOTCH3, NOX4, NPC1, NPC1L1, NPFF, NPHS1, NPPA, NPPB, NPPC, NPR1, NPR2, NPR3, NPTX1, NPY, NPY1R, NQO1, NR1H2, NR1H3, NR1H4, NR1I2, NR3C1, NR3C2, NR4A1, NRDC, NRG1, NRP1, NSF, NSUN5, NT5C2, NT5E, NTN1, NTRK1, NTS, NUDT6, OBSCN, OGDH, OGG1, OGN, OLFM4, OLR1, OPA1, OPRD1, OPRK1, OPRM1, OR13G1, OR2A25, ORM1, OSM, OXA1L, OXT, P2RX4, P2RX6, P2RY1, P2RY11, P2RY12, P2RY2, P2RY6, P4HB, P4HTM, PAFAH1B1, PAK1, PAK4, PALLD, PAMR1, PANX2, PAPPA, PARK7, PARP1, PARP2, PARP3, PARP4, PCBP1, PCCA, PCDHGA3, PCNA, PCSK2, PCSK9, PDCD1, PDE3A, PDE3B, PDE4A, PDE4D, PDE4DIP, PDE5A, PDGFA, PDGFB, PDGFC, PDGFD, PDGFRA, PDGFRB, PDHA1, PDIA2, PDIA3, PDK1, PDK2, PDK4, PDLIM1, PDP1, PDPK1, PDYN, PEAR1, PECAM1, PENK, PEPD, PER2, PEX2, PF4, PFKFB2, PFKFB3, PGF, PGLYRP2, PGR, PHACTR1, PHB1, PHEX, PHKA1, PHYH, PI3, PIEZO1, PIGA, PIGF, PIGR, PIK3C2A, PIK3CA, PIK3CB, PIK3CG, PIK3R1, PIK3R2, PIK3R6, PIM1, PINK1, PITX2, PKD1, PKN1, PLA2G10, PLA2G2A, PLA2G2D, PLA2G3, PLA2G4A, PLA2G4C, PLA2G6, PLA2G7, PLAT, PLAU, PLAUR, PLCB1, PLCB2, PLD2, PLG, PLIN1, PLIN2, PLK4, PLN, PLPP3, PLSCR3, PML, PNMT, PNOC, PNP, POLB, POLG, POMC, PON1, PON2, POPDC1, POSTN, POU1F1, POU2F3, POU5F1, PPARA, PPARD, PPARG, PPARGC1A, PPBP, PPIA, PPIF, PPIG, PPP1CA, PPP1R15A, PPP2CA, PPP2CB, PPP3CA, PPP3CB, PPP3R1, PRDX2, PRDX5, PRELP, PRF1, PRG4, PRKAA1, PRKAA2, PRKAB1, PRKAB2, PRKACA, PRKAG1, PRKAG2, PRKAR1A, PRKCA, PRKCB, PRKCD, PRKCE, PRKCG, PRKCI, PRKG1, PRKN, PRL, PRMT1, PRMT5, PROC, PROCR, PROK2, PROKR1, PROM1, PROP1, PROS1, PROZ, PRRC2A, PRTN3, PSAP, PSEN1, PSMA2, PSMA6, PSMA7, PSMB8, PSMC3, PSMC5, PSMC6, PSMD4, PSRC1, PSTPIP1, PTEN, PTGDS, PTGER2, PTGER3, PTGES, PTGES3, PTGIR, PTGIS, PTGS1, PTGS2, PTH, PTH1R, PTHLH, PTK2, PTK2B, PTMA, PTN, PTPA, PTPN1, PTPN11, PTPN22, PTPN6, PTX3, PVALB, PYGB, PYGM, PYY, RAB4A, RABEP1, RAC1, RACK1, RAF1, RALBP1, RAMP1, RAP1A, RAP1B, RAPGEF3, RARRES2, RASA1, RBCK1, RBP3, RBP4, RBPJ, RCAN1, RCC1L, REG3A, RELA, REN, RENBP, REST, RET, RETN, RFC2, RGS16, RGS19, RGS2, RGS4, RGS8, RHD, RHEB, RHOA, RHOD, RIPK2, RNASE3, RNF182, RNF213, RNF39, RNLS, RNPC3, ROCK1, ROCK2, RORA, RORC, ROS1, RPS27A, RPS6, RPS6KB1, RPS6KB2, RPS9, RUNX1, RUVBL2, RYK, RYR1, RYR2, S100A1, S100A6, S100A8, S100A9, S100B, S100P, S1PR1, SAA1, SAA4, SAG, SAMHD1, SCARB1, SCD, SCG2, SCN10A, SCN1B, SCN4A, SCN5A, SCNN1A, SDC4, SDHA, SDHB, SELE, SELENOS, SELL, SELP, SELPLG, SEMA3E, SERPINA1, SERPINA12, SERPINA3, SERPINA4, SERPINA5, SERPINA9, SERPINB1, SERPINB2, SERPINB8, SERPINC1, SERPIND1, SERPINE1, SERPINF1, SERPINF2, SERPING1, SERPINI1, SETD2, SFRP1, SFTPB, SGCB, SGCD, SGIP1, SH2B3, SHBG, SHC1, SHH, SIK2, SIRPA, SIRT1, SIRT3, SIRT6, SIVA1, SLC12A3, SLC16A1, SLC16A4, SLC16A7, SLC17A3, SLC17A5, SLC18A2, SLC18A3, SLC19A2, SLC1A2, SLC1A3, SLC22A12, SLC22A2, SLC22A3, SLC24A3, SLC25A20, SLC25A3, SLC25A4, SLC26A8, SLC27A1, SLC27A4, SLC2A1, SLC2A10, SLC2A3, SLC2A4, SLC39A7, SLC40A1, SLC4A4, SLC5A1, SLC5A6, SLC6A2, SLC6A3, SLC6A4, SLC8A1, SLC8A2, SLC8A3, SLC8B1, SLC9A1, SLC9A2, SLC9A3, SLIT2, SLPI, SMAD1, SMAD2, SMAD3, SMAD4, SMARCA4, SMARCA5, SMG6, SMOC2, SMPD1, SMPD2, SMTN, SNAP25, SNCA, SNX19, SOAT1, SOCS1, SOCS2, SOCS3, SOD1, SOD2, SOD3, SORD, SORT1, SOX2, SOX9, SP1, SP3, SP7, SPARC, SPDYE1, SPHK1, SPHK2, SPI1, SPON1, SPP1, SPRED1, SPSB4, SPTAN1, SPTB, SPTBN5, SQSTM1, SRC, SREBF1, SREBF2, SRF, SRSF2, SRSF6, SST, ST3GAL4, STAT1, STAT3, STAT4, STAT5A, STAT5B, STAT6, STC1, STK11, STK3, STRN, STUB1, STX1A, SULT1A3, SUMO4, SUOX, SURF1, SYK, SYP, TAB1, TAC1, TACR1, TAF3, TAGLN, TAP2, TAS2R50, TAT, TBL2, TBP, TBXA2R, TBXAS1, TCAP, TCF19, TCF4, TCF7L2, TCN2, TEAD1, TEK, TERF2IP, TERT, TET1, TET2, TF, TFF1, TFG, TFPI, TFRC, TG, TGFA, TGFB1, TGFB2, TGFB3, TGFBI, TGFBR1, TGFBR2, TGIF1, TGM1, TGM2, TH, THAP5, THBD, THBS1, THBS2, THBS4, THPO, THRA, THY1, TIA1, TIE1, TIGAR, TIMP1, TIMP2, TIMP3, TIMP4, TINAGL1, TJP1, TJP2, TKT, TLR10, TLR2, TLR3, TLR4, TLR5, TLR7, TLR8, TLR9, TMEM270, TMIGD3, TMPRSS11B, TMSB4X, TNC, TNF, TNFAIP3, TNFRSF10A, TNFRSF10B, TNFRSF11B, TNFRSF12A, TNFRSF18, TNFRSF1A, TNFRSF1B, TNFRSF25, TNFRSF9, TNFSF10, TNFSF11, TNFSF12, TNFSF4, TNFSF9, TNKS, TNKS2, TNNC1, TNNI1, TNNI3, TNNI3K, TNNT1, TNNT2, TNXB, TOLLIP, TOMM40, TOX, TP53, TPH1, TPI1, TPM1, TPO, TRAF6, TRAP1, TREM1, TREX1, TRH, TRIB1, TRIB3, TRIM39, TRIM50, TRIM63, TRIM72, TRIM73, TRPC1, TRPC5, TRPC6, TRPM2, TRPM6, TRPM7, TRPV1, TRPV2, TRPV4, TSC2, TSHR, TSPO, TTF2, TTN, TTR, TUBA1B, TUBB, TUBB3, TUG1, TWIST1, TWNK, TXK, TXN, TXN2, TXNIP, TYK2, TYMP, TYR, TYRO3, UBAC2, UBASH3B, UBC, UBD, UCN, UCP1, UCP2, UCP3, UGCG, UGT1A1, UMOD, USF1, UTS2, UTS2B, UTS2R, VAMP8, VASP, VCAM1, VCAN, VCL, VCP, VDAC1, VDR, VEGFA, VEGFB, VEGFC, VEGFD, VHL, VIM, VIP, VKORC1, VLDLR, VPS37D, VPS4B, VPS51, VSNL1, VTI1A, VTN, VWF, WDR12, WDR26, WDR31, WDR55, WNT1, WRN, WT1, WWTR1, XBP1, XDH, XIAP, XPNPEP2, XRCC1, YAP1, YBX1, YWHAB, YWHAE, YWHAG, YWHAQ, YY1, YY1AP1, ZC3H12A, ZC3HC1, ZEB1, ZFHX3, ZFYVE9, ZMPSTE24, ZNF132, ZNF202, ZNF667, ZNF687
Column: Table3_v1.XLSX-Sheet1-Table_S3_Known_Myocardial_ischemia-related_targets
Caption: Click here for additional data file

Genes (75): ACACA, ACHE, ADRA1A, ADRA2C, AHR, AKR1B1, ALOX5, AR, BCL2, BIRC5, CACNA2D1, CASP3, CASP8, CASP9, CAV1, CCND1, CHRM1, CHRM2, CHRM3, COL3A1, CRP, CTSD, CYP1A1, CYP1B1, CYP2B6, CYP2C9, CYP3A4, EGFR, ELK1, ERBB2, ESR1, ESR2, F7, FASN, FOS, FOSL1, GSK3B, GSTM1, GSTP1, HIF1A, HK2, HSF1, HSPB1, HTR3A, ICAM1, IGF2, IGFBP3, IKBKB, IL6, IRF1, MAPK10, MAPK8, MGAM, MYC, NFE2L2, NFKBIA, NOS3, NQO1, NR3C1, NR3C2, PARP1, PGR, PLAU, PON1, PPARG, PRKCA, PTGER3, PTGS1, RAF1, RASA1, RELA, SELE, SLC2A4, VCAM1, VEGFA
Column: fphar-11-589175.nxml--Gene_symbol
Caption: HLJDT. Among the 2485 MI-related target genes, 75 genes were closely related to HLJDT (**Table 2**)  Myocardial ischemia (MI) related genes targeted by active compounds of HLJDTVEGFAPON1CRPIL6NOS3F7ESR1CASP3ICAM1HIF1ASELEPPARGVCAM1PARP1BCL2PTGS1NR3C2CYP2C9CASP9CAV1AKR1B1ALOX5FOSMAPK8IGFBP3NFE2L2HSPB1MGAMPGRCOL3A1RAF1PRKCAPLAUIRF1GSK3BIGF2CHRM1CASP8MAPK10CTSDCHRM2GSTP1RELANR3C1HTR3ACYP3A4ACACASLC2A4GSTM1ACHEADRA1AMYCADRA2CBIRC5ARCCND1NFKBIAESR2EGFRRASA1ERBB2CYP1B1NQO1IKBKBPTGER3CHRM3HK2HSF1FOSL1CYP1A1FASNAHRCYP2B6CACNA2D1ELK1

Genes (109): ACACA, ACHE, ADRA1A, ADRA2C, AHR, AHSA1, AKR1B1, AKR1C3, ALOX5, AR, BCL2, BIRC5, CACNA2D1, CASP3, CASP8, CASP9, CAV1, CCNB1, CCND1, CHEK1, CHEK2, CHRM1, CHRM2, CHRM3, CHRM4, CHRM5, CHRNA2, COL3A1, CRP, CTRB1, CTSD, CYP1A1, CYP1B1, CYP2B6, CYP2C9, CYP3A4, DCAF5, DIO1, DRD3, DUOX2, EGFR, EIF6, ELK1, ERBB2, ERBB3, ESR1, ESR2, F7, FASN, FOS, FOSL1, GABRA1, GRIA2, GSK3B, GSTM1, GSTM2, GSTP1, HIF1A, HK2, HSF1, HSPB1, HTR3A, ICAM1, IGF2, IGFBP3, IKBKB, IL6, IRF1, MAPK10, MAPK8, MCL1, MGAM, MYC, NCOA1, NCOA2, NFE2L2, NFKBIA, NOS3, NPEPPS, NQO1, NR1I3, NR3C1, NR3C2, PARP1, PDE10A, PGR, PLAU, PON1, POR, PPARG, PRKCA, PRSS1, PSMD3, PTGER3, PTGS1, RAF1, RASA1, RASSF1, RB1, RELA, RUNX1T1, RUNX2, RXRB, SELE, SLC2A4, TEP1, TP63, VCAM1, VEGFA
Column: Table2_v1.XLSX-HLJDT-Unnamed_4
Caption: Click here for additional data file

Genes (98): ACACA, ACHE, ADRA1A, ADRA2C, AHR, AHSA1, AKR1B1, ALOX5, AR, BCL2, BIRC5, CASP3, CASP8, CASP9, CAV1, CCNB1, CCND1, CHEK1, CHEK2, CHRM1, CHRM2, CHRM3, CHRM4, CHRM5, CHRNA2, COL3A1, CRP, CTRB1, CTSD, CYP1A1, CYP1B1, CYP2B6, CYP3A4, DCAF5, DIO1, DRD3, DUOX2, EGFR, EIF6, ELK1, ERBB2, ERBB3, ESR1, ESR2, F7, FOS, GABRA1, GRIA2, GSTM1, GSTM2, GSTP1, HIF1A, HK2, HSF1, HSPB1, HTR3A, ICAM1, IGF2, IGFBP3, IL6, IRF1, MGAM, MYC, NCOA1, NCOA2, NFE2L2, NFKBIA, NOS3, NPEPPS, NQO1, NR1I3, NR3C1, NR3C2, PARP1, PDE10A, PGR, PLAU, PON1, POR, PPARG, PRKCA, PRSS1, PSMD3, PTGER3, PTGS1, RAF1, RASA1, RASSF1, RB1, RELA, RUNX1T1, RUNX2, RXRB, SELE, SLC2A4, TP63, VCAM1, VEGFA
Column: Table2_v1.XLSX-huangbo-Unnamed_4
Caption: Click here for additional data file

Genes (84): ACACA, ADRA1A, ADRA2C, AHR, AHSA1, AKR1B1, ALOX5, AR, BIRC5, CASP3, CASP8, CASP9, CAV1, CCNB1, CHEK1, CHEK2, CHRM1, CHRM2, CHRM3, CHRM4, CHRM5, COL3A1, CRP, CTSD, CYP1A1, CYP1B1, CYP3A4, DCAF5, DIO1, DUOX2, EIF6, ELK1, ERBB2, ERBB3, ESR1, ESR2, F7, FOS, GABRA1, GRIA2, GSTM1, GSTM2, GSTP1, HIF1A, HK2, HSF1, HSPB1, HTR3A, ICAM1, IGF2, IGFBP3, IL6, IRF1, MGAM, MYC, NCOA2, NFE2L2, NFKBIA, NOS3, NPEPPS, NQO1, NR1I3, NR3C2, PARP1, PDE10A, PLAU, PON1, POR, PPARG, PRKCA, PRSS1, PSMD3, PTGER3, PTGS1, RAF1, RASA1, RASSF1, RB1, RUNX1T1, RUNX2, SELE, SLC2A4, TP63, VCAM1
Column: Table2_v1.XLSX-huanglian-Unnamed_4
Caption: Click here for additional data file

Genes (48): ACHE, ADRA1A, AHSA1, AKR1B1, AR, BCL2, CACNA2D1, CASP3, CASP8, CASP9, CCNB1, CCND1, CHEK1, CHRM1, CHRM2, CHRM3, CHRM4, CHRNA2, CTRB1, CYP2C9, EIF6, ESR1, ESR2, F7, FASN, FOS, FOSL1, GABRA1, GSK3B, HIF1A, IL6, MCL1, NCOA1, NCOA2, NR3C2, PDE10A, PGR, PLAU, PON1, PPARG, PRKCA, PRSS1, PTGER3, PTGS1, RELA, TEP1, TP63, VEGFA
Column: Table2_v1.XLSX-huanqin-Unnamed_4
Caption: Click here for additional data file

Genes (95): ACACA, ACHE, ADRA1A, AHR, AHSA1, AKR1B1, AKR1C3, ALOX5, AR, BCL2, BIRC5, CACNA2D1, CASP3, CASP8, CASP9, CAV1, CCNB1, CCND1, CHEK1, CHEK2, CHRM1, CHRM2, CHRM3, CHRM4, CHRNA2, COL3A1, CRP, CTRB1, CTSD, CYP1A1, CYP1B1, CYP3A4, DCAF5, DIO1, DUOX2, EGFR, EIF6, ELK1, ERBB2, ERBB3, ESR1, ESR2, F7, FOS, GABRA1, GSK3B, GSTM1, GSTM2, GSTP1, HIF1A, HK2, HSF1, HSPB1, ICAM1, IGF2, IGFBP3, IKBKB, IL6, IRF1, MAPK10, MAPK8, MGAM, MYC, NCOA1, NCOA2, NFE2L2, NFKBIA, NOS3, NPEPPS, NQO1, NR1I3, NR3C2, PARP1, PGR, PLAU, PON1, POR, PPARG, PRKCA, PRSS1, PSMD3, PTGER3, PTGS1, RAF1, RASA1, RASSF1, RB1, RELA, RUNX1T1, RUNX2, SELE, SLC2A4, TP63, VCAM1, VEGFA
Column: Table2_v1.XLSX-zhizi-Unnamed_4
Caption: Click here for additional data file

Paper: PMC7890363
